Paper: PMC7674449
Source: Rummagene, which extracts columns of genes from supplementary tables. Genes are given as human symbols even where the study used another organism, and not in the table's order.

Column: 41598_2020_76933_MOESM8_ESM.xlsx-TableS2-Gene_Name
Caption: custom Agilent Sureselect design, covering exonic regions of 83 genes (Table S1 and Table **S2**)  Supplementary Information 8
Genes (83): ABL1, ARID2, ASXL1, ASXL2, ATM, ATRX, BCOR, BCORL1, BRAF, CALR, CBL, CBLB, CBLC, CDKN2A, CEBPA, CREBBP, CSF3R, CUX1, DDX41, DDX5, DDX6, DNAH11, DNAH5, DNAI1, DNMT3A, ETV6, EZH2, FBXW7, FLT3, FOXP1, GAS2L3, GATA1, GATA2, GNAS, HRAS, IDH1, IDH2, IKZF1, JAK1, JAK2, JAK3, KDM6A, KIT, KMT2A, KMT2C, KRAS, MECOM, MN1, MPL, MYD88, NDC80, NF1, NOTCH1, NOTCH3, NPM1, NR2C2, NRAS, PDGFRA, PDGFRB, PHF6, PIGA, PTEN, PTPN11, RAD21, RB1, RBM5, RUNX1, SETBP1, SF3A1, SF3B1, SF3B2, SMC1A, SMC3, SRSF2, STAG2, SUZ12, TET2, TP53, TP63, U2AF1, U2AF2, WT1, ZRSR2

Column: 41598_2020_76933_MOESM8_ESM.xlsx-TableS5-Gene_refGene
Caption: custom Agilent Sureselect design, covering exonic regions of 83 genes (Table S1 and Table **S2**)  Supplementary Information 8
Genes (37): ASXL1, ASXL2, BCOR, CBL, CBLC, CDKN2A, CREBBP, CSF3R, DNAH11, DNAH5, DNMT3A, EZH2, FLT3, FOXP1, IDH2, JAK1, JAK2, JAK3, KDM6A, KIT, KMT2A, KMT2C, KRAS, MN1, NOTCH1, NRAS, PDGFRA, PHF6, RAD21, SETBP1, SF3B1, SMC1A, SMC3, STAG2, TET2, U2AF1, WT1

Column: 41598_2020_76933_MOESM8_ESM.xlsx-TableS9-GeneName1; 41598_2020_76933_MOESM8_ESM.xlsx-TableS9-EnsemblGene1
Caption: custom Agilent Sureselect design, covering exonic regions of 83 genes (Table S1 and Table **S2**)  Supplementary Information 8
Genes (26): AHR, ASPH, BRCA1, CBFB, CD44, CDK8, CSNK1G2, DPM1, DUSP22, GNAI1, HIPK1, INPP4A, MBTD1, NF1, NONO, PSEN1, PTEN, RPL22, RPN1, RUNX1, RUNX1T1, SLC45A3, STAG2, SUGP2, TLR4, XBP1

Column: 41598_2020_76933_MOESM8_ESM.xlsx-TableS9-GeneName2; 41598_2020_76933_MOESM8_ESM.xlsx-TableS9-EnsemblGene2
Caption: custom Agilent Sureselect design, covering exonic regions of 83 genes (Table S1 and Table **S2**)  Supplementary Information 8
Genes (24): ANLN, BCL2L1, CALR, CHD2, DDX3X, ELK4, EPS15, GNAS, GRB10, JAK2, LHX4, MAP3K7, MEF2C, MYB, MYH11, NIPBL, PFDN5, RHOA, RUNX1, RUNX1T1, SMAP1, SUZ12, TRIP11, ZC3H7A
